Paper: PMC12484640
Gene lists read by software from the paper's tables and supplementary files (Rummagene). Names were converted to human gene symbols, whatever the organism studied; row order is not kept.

Column: 41467_2025_63761_MOESM4_ESM.xlsx-List_of_115_Genes-TRIB3
Genes (114): FSTL3, FAM53B, PPM1H, TBC1D14, TMEM132A, DAB2IP, SLC25A10, RECQL4, LARP1, ACP5, ABTB2, ANKRD46, FAM124A, NAV1, KDM7A, RNF187, FJX1, DUSP8, AHNAK2, SH3PXD2B, NDRG1, PPFIBP2, CAMKK1, CALD1, CELF2, FAAP100, RALGDS, ZCCHC8, SBNO2, SOCS3, SPRING1, EML5, RRAGD, NAA16, GRB10, RAB17, SERPINE1, GCNT2, GSE1, IRX6, SLC23A2, MBP, HAGHL, NUDT4, MICALL2, KIAA1671, TOR3A, PRKAG2, HIP1R, NRP2, GUK1, CAST, SCD, TMEM70, MYO18A, TONSL, MAPKAPK3, SH3BP2, ERFE, AMZ1, CDC34, MYO7B, IL17RD, LIF, CRYAB, RTN4R, SLC45A4, CHKA, SLC15A4, ADGRB1, RORC, SHANK1, LSS, SH2B3, KCNAB2, EVPL, BAIAP2, EEF2K, SLC7A1, PWWP2B, ZNF441, PCDH1, OSGIN1, ANK2, ST3GAL1, PDE7A, SYNPO, ZMIZ1, ST3GAL5, GIPR, C19orf12, SNX27, PPP2R2D, SYNM, STC2, KLHL21, SLC29A1, ARRB1, SMTNL2, NELFA, GRN, PDE1B, AXIN1, ASAP2, HERC1, TM4SF19, GGT1, SRC, GPRC5A, SPSB1, TRNP1, IQSEC1, ANGPTL4, TBX2

Column: 41467_2025_63761_MOESM5_ESM.xlsx-CRISPR_screen_candiates-Unnamed_1
Genes (48): STAU1, SNRPB2, CXXC1, RBM12, ZC3H18, SETD5, RNPS1, KRR1, HIF1AN, SRSF6, PRMT7, PHF12, BPTF, PRDM7, KDM1A, ZC3H3, PHF6, RC3H1, SETD1B, TOE1, HNRNPR, WBP4, NUFIP1, SIRT6, FUBP1, NONO, MATR3, PSPC1, SCAF8, MAZ, ADAR, CARM1, SUV39H1, JMJD8, PHF8, PCBP2, SAFB, SLTM, MSI2, DIDO1, PHIP, MPHOSPH8, HELZ, RBM4, BRD8, INTS12, DDX17, TRNAU1AP

Column: 41467_2025_63761_MOESM5_ESM.xlsx-CRISPR_screen_candiates-Unnamed_2
Genes (147): KAT5, PDCD11, RPS3, RBM48, TRIM28, ZNF622, U2AF2, SRSF11, POLR2G, PCBP1, MRPL44, KDM4A, CHD4, ALYREF, RBM39, DDX24, SART3, RBMX, DDX21, DROSHA, SRBD1, DDX59, TAF3, SMNDC1, PABPN1, SF1, SREK1, EZH2, U2AF1, DHX9, ZFC3H1, ZC3H8, ING1, DDX56, NUCLEOLIN, SETD1A, BAZ1B, DHX37, DDX41, ZFR, NIFK, EP400, DHX8, NIP7, BRD2, GAR1, YBX1, DDX27, KMT5A, SNRNP70, HNRNPF, EIF1AX, DNAJC17, DHX36, RBM28, DDX42, PABPC1, RNF113A, TRA2B, RBM22, DDX47, GTF3C4, BRD4, PTBP1, DDX10, DDX46, DDX20, RPS28, PUF60, TARDBP, RBM17, DHX15, DDX19B, SMN1, SON, PRMT1, INO80, DOT1L, KAT8, SNRNP200, PRPF8, DDX3X, ZMAT2, DKC1, ZNHIT1, DHX30, PHF5A, ING3, PHF23, DDX51, EIF4A1, TUT1, ACIN1, HNRNPA2B1, LARP1, PRMT5, PPRC1, DDX19A, HNRNPA1, HDAC3, SFPQ, ZCCHC8, RBM8A, SRSF1, DDX5, KMT5B, ABT1, CHD8, RBM19, HNRNPK, SRRM1, DDX49, SRSF7, TTF2, RBM14, RBM42, SF3B4, DDX6, GTF3A, RBM25, DDX18, SMN2, TIAL1, SNRPC, ZCCHC9, DDX23, KDM2A, KHDRBS1, PRPF3, KMT2A, HNRNPL, HNRNPC, SUPT6H, SRSF2, MTREX, EIF4A3, ILF3, RPA3, SNRPA, ELP3, SRSF3, SRSF10, DDX55, DDX52, DGCR8, CPSF4, EIF3B

Column: 41467_2025_63761_MOESM5_ESM.xlsx-CRISPR_screen_candiates-Unnamed_3
Genes (43): KMT2B, DICER1, PNO1, NAT10, HNRNPAB, UHRF1, EIF1AD, ZCRB1, EIF3G, EP300, SF3B6, NCBP2, KDM8, DHX33, CPSF7, SGF29, SETD2, DHX16, ATRX, AGO2, JADE1, TP53BP1, SCAF4, U2SURP, CCAR1, KAT7, KMT2D, PRDM10, MBTD1, EIF2S1, CHD2, PPIE, ZRSR2, CPSF6, HNRNPH1, CHD7, DDX54, PPIL4, NOL8, SNRNP35, NELFE, AQR, SRCAP

Column: 41467_2025_63761_MOESM6_ESM.xlsx-List_of_500_targeted_genes-CLMP
Genes (466): RFC2, DTNBP1, RAB32, MYO7B, SERTAD4, TMEM38B, BOP1, EPM2A, ST3GAL1, CMTM4, TBC1D14, MCM4, TOR3A, NPNT, UCK1, WDR76, HRH2, CLN6, C20orf204, ZSWIM4, KLHDC7A, VPS37D, IRX1, KCNH2, ERICH1, NR1D1, NMRK2, PRKAG2, DTL, TMEM273, SLC22A11, ORC1, CPEB1, CXCL14, PLPP3, BCO1, SLC39A14, TBX2, CDCA7, SPSB3, PCSK4, VRK1, ADGRB1, AKAP12, EEIG1, SMIM1, FAM229A, ZMIZ1, APLN, CDKN1C, SLC25A13, CYP17A1, CPA6, SHANK1, TACC1, SMPDL3B, SYT7, TRIM55, INSYN1, TRIB3, SPSB1, S100A2, EML5, PDE7A, UPP1, PRRG1, F13A1, MYBL2, DEXI, AKR1B1, MLPH, CDK4, KREMEN2, GALNT18, LGI3, NRP2, SBNO2, SLCO4A1, ZNF620, EPHA5, KLHL21, PTP4A3, STRIP2, ORC6, MFSD1, NQO2, PTPRE, LRRC75A, RASGRP3, NRARP, NFKBIZ, ARFGAP1, CLSPN, LSS, SLC38A6, ATAD2, STARD5, THRA, BHLHE41, AQP1, CNTN3, RADX, TRNP1, TUBA1A, TANGO2, NIPAL4, PRSS53, ACOT11, CRYAB, FEN1, KLHL30, EEF2K, IRX2, HERC1, HS3ST1, SHISA2, GSDMB, SERPINE1, LBH, DMBX1, DYNLT2B, ZNF488, SLC38A2, FAM81A, PNP, LTB4R, CCNE2, BAIAP2, YJEFN3, MTHFD2, ANK2, NAA80, PIGW, XRCC2, CALD1, FSD2, CHRD, ZNF441, ZFHX2, ADAD2, LRP8, FJX1, PDE1B, DHFR, CCL20, FSTL3, PPIF, CDC45, MUC1, EVC, SCARB1, FAM111B, SLC26A1, PNMA6A, RPP25, GPBAR1, STK39, ZNF367, SLC39A1, OLFML2A, AK5, TMEM232, PAQR4, MRPL55, SLC29A1, MCM7, C15orf62, MCM5, DDAH2, POPDC3, VPS18, GREB1, SH2B3, EVPL, IQSEC1, ADPRHL1, RECQL4, MCM3, LZTS3, HPS1, DUS3L, IRX3, HAGHL, HNF4A, IL15RA, TNFRSF11A, MAT1A, MCM6, HELLS, SLC48A1, SIDT2, KIAA1671, KDM3A, RNF125, HSD17B14, PNPLA3, GBX2, MMP7, CAMKK1, CYS1, NOG, SLC6A16, LAMC2, EPHB4, RFC5, GIPR, ZP1, SORBS3, ITGBL1, ADGRF1, SUV39H1, CHST6, PIEZO1, ANGPTL4, RRM2, LPAR2, TUBB2A, CCDC146, TP73, DGKZ, PLCD1, HNRNPAB, KRT80, HBP1, SH3BP2, RTN4RL2, MYO18A, TM4SF19, INSYN2B, MREG, NAA16, PKMYT1, PKD1L2, SAMD5, ENDOD1, MIOX, GINS2, UHRF1, HSBP1L1, KCNF1, INHBE, GCHFR, IQGAP2, CDC6, CALCOCO1, LUM, ABCC2, SNX8, PGM2L1, ZNF251, SEMA6C, SCD, NKPD1, FIGNL1, TNFRSF11B, MCM2, PWWP2B, TSPAN10, SLC7A1, EXO1, KIF26B, BHLHE40, G0S2, PTCH1, ALOXE3, SLC1A4, PCLAF, ODC1, DHX58, DCHS2, TAGLN, PPP2R2D, CD22, BACE2, RGS3, MCM10, SLC20A1, GGCT, FKBP5, MAPKAPK3, HOMER2, PPM1H, LYPD6B, OVGP1, FAM124A, RAB19, RETREG1, KCNAB2, EPHB1, KLHL24, PCNA, BMAL1, GLDC, ACSS1, RORC, UST, CCDC85C, CAST, P2RX5, RHOB, ALX4, JUN, ISG20, NMNAT3, TPK1, LIF, AVPI1, E2F1, MYO9A, SURF2, ATP6V1B2, FICD, ARHGAP39, GPATCH4, RAB17, STC2, TNS2, RASEF, CCDC78, CAVIN4, OXCT1, NLGN2, COL28A1, CDC7, SERAC1, ANGPTL2, ERVFRD-1, ADM2, PALD1, IRX6, RNF44, SLC19A2, DSCC1, SIGLEC15, ADRB2, MATN2, CCN3, PPME1, TK1, GPER1, TRIB1, GPR157, PNPLA7, PER3, SMAD3, CELSR3, RTN4R, FBXO2, AHNAK2, MELTF, LONP1, ACP5, GPRC5A, GSR, SUCNR1, PKIB, PHLDA2, LFNG, RFC3, SEMA4C, TXNIP, BMF, SYT3, CTNNAL1, GALE, E2F8, LY6E, POU5F1, SLC6A15, TMEM70, ADAMTS14, TLCD3A, SLITRK5, DAGLA, ARID3A, BCAT1, GLIS1, DUSP8, ERFE, STAMBPL1, SH3PXD2B, HABP2, GNAL, BEND3, SH3RF3, SLC27A3, MBP, IL17RB, PLEKHA6, NPIPB2, SPRING1, CIITA, TIPIN, FANK1, INHBB, TXLNB, SLC25A10, PAPLN, SULT1B1, TCN2, TNFRSF14, WBP1, RRAGD, CHAF1B, KCNQ5, ZCCHC8, MN1, LINGO1, CHRM4, HSD3B7, PCDH1, SLC16A7, MGAT5, TONSL, KLF4, KDM6B, CELF2, SLC29A3, FAM227A, CTTN, CLDN14, ENTR1, SV2B, PER1, HECTD2, ZNF165, MMP11, C4orf46, OSGIN1, ESRRG, SOX8, MMP16, TM6SF1, SH3PXD2A, SLCO1A2, TRIM67, ASAH1, TCF19, NFIL3, SEL1L3, LMX1B, GABBR2, PPP1R16B, SOX6, PRUNE2, DRAXIN, CHAF1A, FAM53B, SLC16A3, SNCB, LRP2, DNHD1, SHISA9, EEPD1, WDR54, UNG, SLC5A10, YPEL3, C19orf12, MICALL2, LHCGR, E2F2, PLEKHM1, ID1, CTPS1, PEPD
